Paper: PMC8508306
Gene lists read by software from the paper's tables and supplementary files (Rummagene). Names were converted to human gene symbols, whatever the organism studied; row order is not kept.

Column: cancers-13-04808.nxml--Gene
Caption: and indirectly by modulating the expression and activity of oncogenes and oncogenic signaling pathways (**Table 1**)  Summary of key metabolic genes regulated by nuclear hormone receptor activity in HR+ breast cancerGlucose metabolismGLUT 1,3 and 4G6PDLDHAPKM2PFKPAmino acid metabolismGLS1GLS2ASCT2SHMT2ABATCADSNAT2SLC7A5Fatty acid metabolismABCA1 and ABCG1SCD1OCTN2FASNACOX3CPT1A
Genes (17): SHMT2, FASN, SLC22A5, PKM, ACOX3, GLS2, CPT1A, ABAT, SLC38A2, SLC7A5, LDHA, CAD, SCD, SLC1A5, GLS, G6PD, PFKP
